Source: Rummagene, which extracts columns of genes from supplementary tables. Genes are given as human symbols even where the study used another organism, and not in the table's order.

Genes (12): SETBP1, GNA11, PTPRU, STMN1, NOTCH3, PBRM1, SMARCA4, TSC2, RGS12, ZNRF3, CRISPLD1, EPB41L4A
Column: main.nxml--Score; main.nxml--Case
Caption: We assess putative pathogenic pathways for each TSC-RCC case (Figure 3 and **Table 3**)  Putative Pathogenic Pathways in TSC-RCC Patients1CRISPLD1EPB41L4AGNA11NOTCH3PBRM1PTPRURGS12SETBP1SMARCA4STMN1ZNRF32TSC2

Genes (137): H3-3A, H3C2, MYD88, GNAS, TET2, AR, CDH1, NOTCH1, MLH1, MYC, TNFAIP3, PIK3R1, SF3B1, CTNNB1, CEBPA, BRAF, ERBB2, SMAD4, FBXW7, PIK3CA, GATA3, HNF1A, MED12, KIT, VHL, SOX9, ARID1B, KLF4, LMO1, CIC, SRSF2, NPM1, CDKN2C, EGFR, TRAF7, AXIN1, CASP8, CRLF2, MSH2, IDH1, EZH2, CSF1R, KDM6A, MDM4, NOTCH2, SMAD2, MEN1, RNF43, TSC1, NKX2-1, BRCA1, AKT1, EP300, ATRX, PDGFRA, TSHR, ALK, MAP2K1, CCND1, SOCS1, PTPN11, CBL, RUNX1, SETBP1, NF1, PTCH1, CDC73, DNMT1, NF2, B2M, NRAS, HRAS, GATA2, ARID1A, ASXL1, KRAS, SETD2, PAX5, FUBP1, MET, WT1, MYCN, PBRM1, MYCL, MPL, FOXL2, RB1, SPOP, BCOR, KMT2C, U2AF1, ARID2, JAK1, PTEN, ABL1, STAG2, BAP1, DAXX, GNAQ, SMARCA4, PPP2R1A, NFE2L2, MDM2, APC, IDH2, MSH6, CDKN2A, RET, STK11, NCOR1, CREBBP, JAK2, NCOA3, SMO, SKP2, PHF6, JAK3, FLT3, ACVR1B, BRCA2, PRDM1, CARD11, AMER1, BCL2, SMARCB1, MAP3K1, IKZF1, CYLD, DNMT3A, GATA1, FGFR3, TP53, ATM, FGFR2, GNA11, MAP2K4, KDM5C
Column: mmc3.xlsx-Table_3-Supplementary_Table_3_Cancer-related_gene_lists
Caption: Supplementary tables

Genes (126): MEN1, PIK3CA, KIT, MLLT1, TAF15, AFF1, NTRK1, EGFR, NKX3-1, SMO, AR, SSX2B, AKT1, MSH3, MYCN, ASPSCR1, ETV7, FEV, PTEN, PML, TFG, RUNX1T1, RARA, ERG, ZBTB16, PIK3R1, HRAS, BRCA1, MLLT3, RASSF1, TCF3, RB1, MSH2, RUNX1, WT1, BCR, SMAD4, NR4A3, LMO2, FLCN, VHL, SHH, ERBB2, TGFBR2, PBX1, ETV4, FGFR3, REL, ELK4, MET, CDKN2A, FLT3, SSX2, SMAD2, SLC45A3, PRCC, CCND1, ATF1, MITF, FOXO1, PTCH1, FUS, BAX, PAX7, DDX5, PIK3R2, MLH1, DDIT3, TMPRSS2, PAX8, MSH6, PAX5, EWSR1, EML4, AKT3, RET, PAX3, APC, ALK, PDGFA, FLI1, PIK3R5, TPM3, TP53, CTNNB1, PDGFRB, DCC, IGH, NRAS, CCDC6, FH, CEBPA, SPI1, SSX1, PIK3CG, MDM2, NCOA4, ABL1, SS18, NSD2, BRAF, CDKN1B, PIK3CD, KRAS, TPR, PIK3CB, RARB, KMT2A, PIK3R3, MAF, BRCA2, TFE3, SIRT6, BCL6, PDGFRA, TLX3, TLX1, PPARG, SIRT3, CDK4, FHIT, ETV6, AKT2, MYC, MECOM, ETV1
Column: mmc3.xlsx-Table_3-Unnamed_2
Caption: Supplementary tables

Genes (409): HCAR1, ASXL1, CKS1B, PAX8, ITGA9, RHOH, EPHB4, RALGDS, BCL3, MYH11, CCND1, AKT3, TOP1, FAS, MLLT10, CHEK1, EXT1, PRKDC, ROS1, DEK, DDIT3, GATA2, KAT6A, TIMP3, MSH6, LAMP1, BCL11B, TNFRSF14, BMPR1A, MSH2, RARA, PIM1, FLT1, TGM7, TP53, TCF7L1, SUFU, RB1, EGFR, ADAMTS20, BCL9, IGF1R, THBS1, CD79A, MCL1, FANCF, ZNF521, UBR5, TNFAIP3, G6PD, SDHD, AKAP9, PRDM1, AXL, KAT6B, PAK3, TAL1, KMT2A, PAX5, JAK3, TPR, FANCA, PPARG, HLF, TRRAP, MYB, ABL1, ERBB3, TBX22, BCL2L2, MAGI1, IKBKE, RRM1, RECQL4, NOTCH1, SH2D1A, ATF1, BCL11A, IL21R, BRAF, CYP2D6, PTPN11, XPC, LTF, ERCC2, FBXW7, MITF, MAPK1, LIFR, TSC1, ERBB4, HSP90AB1, CILK1, CRTC1, BCL2, CDKN2C, FOXO1, PALB2, NTRK1, MDM4, CBL, DAXX, AURKB, ESR1, MARK4, EZH2, ALK, NUMA1, FLCN, BCR, ZNF384, CDH2, RPS6KA2, MAP2K1, PIK3CA, KDM6A, GRM8, CDK12, BUB1B, AMER1, MTR, CHEK2, MET, SETD2, FOXL2, TRIM24, ERG, SYK, POT1, RNF213, BAP1, MAP2K4, MYCN, DCC, KDM5C, RUNX1, ACVR2A, ADGRL3, BRD3, BTK, LPP, PARP1, ARNT, ARID1A, PDGFRB, PLCG1, BIRC3, TRIP11, FOXP4, MTOR, VHL, SF3B1, PIK3R2, NUP214, PIK3R1, RAD50, GDNF, SDHC, CDK8, LCK, ERCC4, NRAS, NIN, NCOA2, TNK2, CDKN2A, TCF3, NSD1, EPHA3, PKHD1, IL6ST, SOX2, KNL1, CRYGD, IKBKB, EPHB6, MAF, TLR4, RNF2, ETV1, JAK1, AFF1, APC, BRIP1, UGT1A1, ABL2, SDHB, REL, NFKB2, ATM, CIC, NCOA1, PLEKHG5, PBX1, PTPRT, EXT2, CREB1, CEBPA, BLNK, KEAP1, CYLD, TFE3, MRE11, CDKN2B, STK11, FLI1, NFE2L2, FGFR4, SEPTIN9, SBDS, FLT4, NF2, MAFB, RUNX1T1, FGFR1, SRC, IRS2, PSIP1, ADGRB3, TCF12, PER1, SOCS1, PTCH1, SMO, CDC73, TLX1, MTRR, ITGB3, MDM2, GATA3, BCL6, TAF1L, STK36, IRF4, PDE4DIP, WT1, CDH5, MUC1, ETS1, AR, FZR1, WRN, ERCC3, NOTCH4, XRCC2, NSD2, GATA1, PTGS2, EML4, AURKC, ATRX, CSF1R, CDH1, IGF2R, PHOX2B, MPL, DDR2, KIT, CTNNB1, EPHA7, TAF1, TCF7L2, MBD1, NUP98, FH, PIK3CG, DST, ETV4, CYP2C19, DPYD, PAX7, MYC, CDH20, NLRP1, NCOA4, POU5F1, MYCL, TRIM33, XPA, LTK, CTNNA1, PBRM1, NPM1, MALT1, FLT3, ADGRA2, MAP2K2, JUN, CCNE1, PLAG1, PAX3, AKT1, ERCC1, NBN, AFF3, TCL1A, CRKL, MEN1, ING4, DDB2, LRP1B, SMUG1, PMS1, MMP2, ARID2, TSC2, KMT2C, EP400, IKZF1, ATR, MAPK8, PIK3CD, FGFR3, PTPRD, SDHA, BCL10, PMS2, FN1, JAK2, HOOK3, GNAQ, TSHR, MN1, CDH11, KDR, IDH1, RET, MUTYH, NTRK3, FOXO3, XPO1, SMAD4, MLH1, GNA11, MYH9, FANCC, IL2, PIK3C2B, ITGB2, COL1A1, FANCD2, TET2, IDH2, PTEN, NOTCH2, EPHB1, CDK4, PDGFB, SMARCA4, PDGFRA, TET1, DNMT3A, RAF1, FOXP1, KRAS, MARK1, BIRC2, SAMD9, WAS, HIF1A, PIK3CB, PML, CREBBP, NKX2-1, IGF2, GNAS, SGK1, ERCC5, TGFBR2, ERBB2, FANCG, BCL2L1, IL7R, SMAD2, PRKAR1A, ITGA10, MAGEA1, MAML2, EP300, CSMD3, HRAS, CDK6, SMARCB1, BIRC5, HNF1A, USP9X, DICER1, CRBN, SSX1, CCND2, FGFR2, AKT2, NF1, RNASEL, CARD11, SYNE1, SOX11, BLM, MYD88, PGAP3, CD79B, CMPK1, PPP2R1A, MAP3K7, GUCY1A2, NFKB1, AURKA, KLF6, HSP90AA1
Column: mmc3.xlsx-Table_3-Unnamed_3
Caption: Supplementary tables

Genes (142): ERBB4, MPL, MYCN, PIK3R1, RAF1, GNA11, KDR, ABL1, RB1, WT1, CSF1R, SMAD4, NFE2L2, STK11, RAC1, ERG, APC, XPO1, ETV1, BRCA1, MDM4, PPP2R1A, GAS6, NRAS, SRC, BIRC2, IGF1R, FOXL2, KNSTRN, SPOP, TSC2, MTOR, NPM1, KIT, MAPK1, ATP11B, NKX2-8, ATM, CCND1, APEX1, BAP1, FGFR1, TSC1, U2AF1, JAK2, DCUN1D1, VHL, FGFR2, AKT1, FBXW7, ETV5, EGFR, RHEB, CDKN2A, MET, BRCA2, TP53, NF2, GNAQ, PDCD1LG2, HNF1A, MYO18A, MDM2, DNMT3A, PTEN, FGFR3, RHOA, PTPN11, SMARCB1, IL6, STAT3, CD274, EZH2, CDK6, PTCH1, AR, GATA2, FGFR4, JAK1, BCL9, CSNK2A1, CD44, MAGOH, IFITM1, ESR1, SOX2, BTK, CBL, ERBB2, MSH2, NTRK1, GNAS, MCL1, CDH1, BIRC3, MAP2K1, IFITM3, ACVRL1, MED12, ZNF217, CDK4, FLT3, HRAS, PNP, MAX, PIK3CA, PPARG, NOTCH1, ETV4, RPS6KB1, TET2, KRAS, IDH2, MYC, PAX5, CCNE1, NKX2-1, SMO, MAP2K2, ALK, MYCL, JAK3, DDR2, ROS1, NF1, RET, CTNNB1, TERT, CHEK2, ERBB3, BRAF, AXL, BCL2L1, AKT3, IDH1, MYD88, SF3B1, ARAF, PDGFRA, NTRK3, GATA3, MLH1
Column: mmc3.xlsx-Table_3-Unnamed_4
Caption: Supplementary tables

Genes (770): TNFRSF10A, PIK3R3, PTCRA, HSPB1, PRL, DNAJC14, LIF, PBX1, CASP7, HDAC1, VPS33B, MED12, SRSF2, CHUK, CDH1, SPRY1, FGF21, RRAS2, SMC1B, NFE2L2, NR4A1, NTHL1, TIAM1, IRAK3, IKBKG, ITGB4, KMT2C, MET, SAP130, CCNE1, CREB5, CCNB1, ITGB6, PPARGC1A, IL3, NSD2, PRKCG, IGF1, MLF1, TNF, GNGT1, GATA2, COL4A6, CACNA2D4, FASLG, DKK4, SFRP1, ABL1, TGFBR2, JAG2, BID, FLT1, FGF18, PLA2G3, FGF10, IL12A, NFKBIZ, CIC, SOCS1, PAX8, CCNA1, AKT2, GAS1, NOTCH1, DUSP5, LAMC3, PPP2CB, PLCG2, FAS, NF1, BAMBI, COL4A3, CDC7, CCNE2, TTK, BIRC3, RPS6KA5, HRAS, MAP2K6, LTBP1, CACNG1, RHOA, CD14, ETV7, WNT10B, B2M, CD40, SMAD3, CCNA2, SF3B1, PIK3R4, GLI1, TNFRSF10B, SMAD2, PIAS1, NBN, LEPR, COL5A2, EFNA1, RASGRP2, PAX3, WEE1, GTF2H3, NSD1, PIK3CG, TCF3, TRAF7, CCND3, VEGFC, PRKX, CASP10, IFNA7, DDIT3, NTRK1, DTX3, HDAC11, PLA2G4C, PPARG, NF2, FGF2, ZIC2, MAPK8IP2, EIF4EBP1, FZD2, SOCS2, SFRP4, HOXA9, ITGA8, IL1RAP, GNAS, LFNG, NUMBL, GADD45G, HHEX, GNG12, PTTG2, COL1A2, PDGFB, FGF12, COL27A1, MAP3K20, HOXA11, CDKN2C, MNAT1, ZBTB32, TNFRSF10C, VEGFD, LAMA3, IL11RA, WNT3, SMO, GRIN2B, WNT10A, FLNA, SSX1, TPO, MAP2K2, SHC4, HHIP, RXRG, PAK3, CREB3L4, SOX17, PBRM1, COL6A6, FAAP24, FANCE, ITGA6, CC2D1B, SOS2, PIK3R2, PRKAR2B, PRKACA, COL2A1, CDKN2A, MTMR14, PRDM1, DUSP8, TMPRSS2, PLA2G5, GATA1, EDC3, FZD10, PITX2, GNA11, GSK3B, RASGRF1, CDK2, BAP1, HNF1A, MYB, POLE2, HOXA10, BRCA2, SMAD9, DUSP6, AKT1, ACVR2A, PRKCB, MAPK12, U2AF1, ZBTB16, LIFR, IL13RA2, FANCA, MAP3K5, DLL3, MAPK8, RBM45, RPS6KA6, CACNA1E, DHX16, PPP2R2C, TRIM39, SGK2, BIRC7, FANCC, IL12B, MFNG, TLR2, STAT1, FGFR1, NPM2, MAPT, WNT4, PAK5, PTCH1, CBLC, GATA3, BNIP3, SMC3, CXXC4, FANCL, HSPA2, SETD2, DKK1, CDKN1B, CDC14A, RPA3, THBS1, GNG7, SYK, TBL1XR1, RUNX1, UTY, PHF6, GNG4, IL1R1, SHC2, WNT2B, CACNB4, TSHR, SF3A3, SP1, SIN3A, RIN1, HDAC3, AR, MCM7, CDKN1A, BCOR, LAMA5, PTPN5, ATM, TTC31, CDC25B, FGFR3, RELA, ERBB2, FANCG, MAP3K8, TNR, DKK2, TNFSF10, DNMT1, EPOR, TLR4, PLA2G2A, FANCF, LEP, CDC25C, NRAS, COL3A1, WIF1, COL11A2, H3-3A, CLCF1, CDKN1C, CACNG4, RB1, PRLR, MUTYH, BRCA1, AMMECR1L, CREB3L3, GADD45B, HELLS, PRKAR1B, MPL, CACNB2, FGF14, FGF6, ITGA3, PIK3CA, LIG4, CTNNB1, TCL1B, JAK1, POLB, AMER1, CNTFR, ATR, NR4A3, FGF3, EPO, PLAT, H3C10, IRS1, PML, CBL, SUV39H2, CALML6, BAD, LAMB4, ANGPT1, TP53, MMP3, IL11, CEBPE, EFNA5, GNAQ, UBB, APC, CACNG6, PIK3CB, WNT5B, NOS3, SPRY2, USP39, RFC3, MCM5, ITGB7, CACNA2D2, CACNA1C, GADD45A, AMH, PPP3CB, PLA2G4E, HGF, FOXL2, NCOR1, GHR, PKMYT1, SLC4A1AP, EP300, PPP3CA, MLH1, IL24, IL22RA2, PRMT8, PIM1, SOX9, COL4A5, TFDP1, ITGA7, NFKB1, RASGRF2, LEFTY2, CDK4, CXCL8, TGFB3, FZD7, FOXO4, FGF9, MAP2K1, FZD3, NASP, SHC1, IGF1R, PCNA, FANCB, CHAD, JUN, IL6, JAG1, H3C8, RAC2, ERCC3, FBXW7, KRAS, IL1R2, IL3RA, FGFR4, DLL1, PIK3CD, HES5, WT1, EYA1, CCNO, BCL2L1, MEN1, AKT3, ZNF143, DAXX, PPP3R1, SPOP, CACNA1H, RASGRP1, PCK1, FOS, FCF1, BAIAP3, FUT8, STAT3, SKP1, CSF3R, TNFRSF10D, ETV4, FLNC, LAT, ERCC6, IFNA2, RAD50, MYD88, SMAD4, PLCB1, PRKDC, BMP7, ITGB3, MAPK3, WNT6, RUNX1T1, MGMT, CACNA1G, KIT, POLD4, CASP9, DTX1, NGF, CARD11, CDC14B, RAD51, E2F1, IBSP, MAPK1, AXIN2, CACNA2D3, KMT2D, ACVR1B, NTF3, STMN1, XRCC4, FGF17, APH1B, IL7, IDH2, KDM6A, IGFBP3, TNN, HDAC5, HSPA1A, PRKAA2, DNMT3A, ID1, MAPK10, GLI3, CSF1R, PTEN, PDGFD, TET2, PGF, CAMK2B, PLA2G4F, HPGD, CSF3, IL1B, MAP3K14, IL13, MAML2, MAP3K12, MSH6, CYLD, VEGFA, E2F5, MAPK9, POLR2J, NFKBIA, ERCC2, CALML5, COL4A4, BCL2A1, LAMA1, DUSP2, IFNG, ITGB8, JAK3, COG7, NUBP1, NOTCH2, CACNB3, RELN, FUBP1, NOG, FGF19, NOTCH3, MAD2L2, ALKBH2, ARID1B, SETBP1, CEBPA, GRIN2A, LEFTY1, STAG2, ITGA2, ARMH3, CDC6, POLR2H, ARID1A, PPP3R2, TGFB2, MCM2, CDC25A, EGF, ACVR1C, MLLT3, SFN, RPS27A, UBE2T, ID4, PTPRR, DUSP4, TGFB1, BMPR1B, SOS1, XPA, JAK2, CNOT10, CAPN2, ARNT2, NPM1, PPP2R1A, CDKN2B, IFNA17, KDM5C, NKD1, CHEK1, PLA1A, KAT2B, PRPF38A, TLX1, RNF43, CCND2, NTRK2, ID2, DDB2, CRLF2, EIF2B4, CACNA2D1, MYCN, CHEK2, BDNF, ETS2, BCL2, TMUB2, ETV1, MMP9, THBS4, FGF1, IDH1, ARID2, HSP90B1, IL12RB2, NUPR1, LAMC2, CUL1, H3-5, TSPAN7, ATRX, RASA4, IL22RA1, STK11, ASXL1, HMGA2, PLCB4, EPHA2, MRPS5, BAX, COMP, CASP8, LAMB3, NODAL, MECOM, SOST, PDGFA, BMP5, VHL, EFNA3, FLT3, DTX4, CDK6, ZNF384, HDAC10, FGF11, DDIT4, NOL7, PLD1, FN1, DDX50, SHC3, BRIP1, TCF7L1, MDC1, PDGFRA, FEN1, FOSL1, FZD8, WNT5A, BMP4, GPATCH3, SIX1, NFATC1, RAD52, EGFR, RAC3, ALKBH3, FGF23, RAD21, SFRP2, STAT4, PAX5, PRKCA, AGK, HDAC4, ZKSCAN5, GRIA3, ENDOG, PLAU, MMP7, IRAK2, ITGA9, MAP3K1, BMP6, LEF1, EZH2, WNT11, CREB3L1, IL1A, FGF16, PLA2G4A, H2AX, PPP3CC, COL1A1, RAF1, FGF20, PTPN11, MAPK8IP1, IL19, IL23A, IL5RA, TNC, IL20RA, GZMB, SIRT4, GPC4, OSM, SMC1A, MCM4, RAC1, RASAL1, MRM2, BRAF, IL2RA, PDGFRB, INHBA, IL6R, ZNF346, PROM1, CCND1, EFNA2, CCNB3, PDGFC, LRP2, HDAC6, PIK3R1, SPRY4, KLF4, THEM4, CREBBP, POLR2D, IL7R, TSC1, PRKAR2A, PIK3R5, GRB2, CNOT4, TNFAIP3, MAP2K4, PBX3, FGF13, IL2RB, RBX1, CSF2, IKBKB, INHBB, MTOR, SPP1, COL24A1, SKP2, COL11A1, TLK2, CD19, FGFR2, H3C2, CDKN2D, WNT2, CASP3, GDF6, PRKACB, PPP2R2B, HDAC2, IL10, CACNA1D, RET, COL5A1, SOCS3, PLCE1, IL15, HSPA6, RFC4, WNT7A, MAP3K13, BMP2, NGFR, PRKACG, FGF22, GRIN1, CALML3, CCR7, FST, WNT16, IL23R, TSLP, FGF5, SMARCB1, CASP12, HES1, MSH2, NSD3, MPO, MYC, KITLG, IL20RB, FZD9, MDM2, DLL4, POLD1, DUSP10, FGF7, FGF4, BMP8A, FGF8, SMARCA4, HMGA1, ALK, WNT7B, PLA2G10, ACAD9, AFDN, AXIN1, ZC3H14
Column: mmc3.xlsx-Table_3-Unnamed_5; mmc3.xlsx-Table_11-Supplementary_Table_11_mRNA_expression_and_fold_change_in_TSC-RCC_cases
Caption: Supplementary tables

Genes (154): HOXD13, CTNNB1, MYC, CXCR4, CALR, RUNX1, FAT4, PALB2, SMAD4, ARHGAP26, XPA, CASP8, ERBB3, FOXO4, EZR, CBLB, HOXD11, ALDH2, TGFBR2, MDM4, BCR, CDKN1B, ERBB2, NOTCH1, APC, CDK4, BCL6, KRAS, ASPSCR1, SH2B3, SMAD2, RARA, DNMT3A, ARNT, LEF1, CHEK2, PRKACA, TRRAP, HOXC13, MYD88, USP8, PML, BRCA1, CTCF, TBX3, VHL, NOTCH2, NAB2, ERCC2, FLT3, CDKN2C, EZH2, MEN1, KLF4, SDHA, MLLT1, BCL7A, AFF1, RUNX1T1, NRAS, BCOR, PBRM1, MLLT3, ABI1, HOXA9, HOXA13, FOXO3, CDK6, IDH2, HLF, AR, RBM10, NCOR2, PDGFRA, NFKB2, BCL3, ACKR3, DICER1, FUS, LZTR1, JAK2, ACVR1, TP53, SMAD3, TSC2, AKT2, GATA1, CBL, MPL, PTEN, PDGFB, ROS1, GATA2, HIF1A, AFF4, IDH1, ATM, ABL1, HMGA2, AKAP9, SETD2, GATA3, PTK6, CCND1, BRCA2, FAT1, ASXL1, TET1, CYLD, MDM2, TSC1, STAT3, HOXC11, ZFHX3, ARID1B, BRAF, PTPN13, IKZF1, CDKN2A, PTPN11, HOXA11, TET2, ARHGEF12, BCL2, FOXO1, MTOR, SYK, AKT1, FOXP1, CDC73, IRF4, CHD4, AMER1, KIT, MET, ALK, ATP1A1, ERBB4, ABL2, ARID1A, HRAS, ARID2, XPC, SOCS1, BAP1, RB1, KMT2A, MYCN, PIK3CA, MECOM, REL, AFF3, BCL9, RET
Column: mmc3.xlsx-Table_3-Unnamed_6
Caption: Supplementary tables

Genes (481): CDH1, WDR47, BRD7, ADAM33, ZFY, HNRNPD, MGAT2, CFHR4, NEUROD6, MCRS1, RBM15, SENP8, COPG2, SOX9, LARP1, CFAP70, USP9X, TEX11, EIF3J, DHX15, HERC1, MLF1, CEP128, EPHA2, IL25, ARID5B, RERE, DEPDC5, PCNX1, MARCKSL1, KLRG1, RIMS1, SMARCA1, RNF217, TCF7L2, HLA-B, API5, NEK9, HEPACAM2, RBM26, DPY19L4, ZMYM3, NFE2L3, AMOT, SOX21, CUX1, SPRED2, MGAT5, STX7, IFNGR2, KMT2C, COL11A1, CCAR1, CSMD3, CACUL1, BRWD3, CREBBP, CDK12, RPL22, TTK, KRT222, TFDP2, CDC50A, SPATA6, SF1, RC3H2, RAPGEF6, MAP4K4, RPL18, STIP1, RGS12, FAS, FREY1, ABCA10, CHD9, TMPO, AFF4, TCF4, IRF6, RUFY2, KEAP1, GGCT, TCF12, EMG1, ZMYM4, BICRA, SMC4, PSCA, FOXA1, MED23, TYRP1, OBSL1, SMAD7, CPEB2, TRIM59, GNPTAB, MKRN1, PHF20L1, CCDC88A, CYLD, DNER, MYO1B, JAK1, TBX3, WDR33, KMT2D, KMT2E, VHL, UNC13C, MBD6, SNRPN, STAG2, AMER1, ST8SIA6, YBX2, ARPP21, INPP4B, SEC22A, ZFP36L1, RASAL2, AAMP, MSH2, MTFR1L, CCDC120, SRSF1, EXO5, WNT16, TFAM, YLPM1, GATA3, SESTD1, ABTB3, PNISR, ARID4B, INTS13, CDKN2A, MAP4K3, CHD3, HAUS8, ZNRF3, DACH1, ZC3H18, ZBTB18, CLCN5, MGA, MKI67, TAF15, HLA-DRB1, SFPQ, ATR, BRSK1, BAZ2B, DNMT3A, MYO6, CTDNEP1, TMCO2, ANO3, DYRK1A, SMAD4, UBR5, SBNO1, SPEN, ARHGAP5, KBTBD7, LRIG3, MFRP, CCND3, MARF1, NCOR1, ZNF318, CMTR2, ASXL1, CBFB, ARID1B, MMP10, MAZ, CDKN1A, FAT1, TP53BP1, RB1, PAWR, HMCN1, WWC2, ABRAXAS1, MEN1, BRCA1, MAGED1, USP28, EPB41L4A, TGFBR2, GIGYF2, ZNF234, HGF, CASP8, SMURF2, ZFP36L2, MPZ, THUMPD3, SNAPC1, SCAF8, AJUBA, PLCL1, SHANK1, TNIK, PHACTR4, IWS1, OR2T35, MBNL1, BCL10, MXRA8, PPP3CC, RNF43, FSIP2, SLC4A4, SCRN3, CR1, YTHDC1, RPL5, IL32, PRKAR1A, BABAM2, LARP4B, ATAD2, SPCS1, SIK3, ARHGEF25, IRF2, GPS2, KDM3B, PIK3R1, ITSN1, ACOT4, SPSB2, THRAP3, CLGN, JMJD1C, SLC35B2, FANCM, B2M, ASXL2, ZNF292, ZNF225, PBRM1, LIMCH1, P3H3, KMT2B, WT1, ERRFI1, STK11, LUC7L3, TEX26, HLA-A, FBXW7, VAMP1, PRKRA, UTY, DUSP16, ACVR1B, BAX, TNPO1, DDX3X, NIPBL, AMBRA1, CTCF, BRCA2, TAOK1, PRDM5, CCPG1, MLH1, ID3, PTEN, ZNF750, SIN3A, BRMS1, NOTCH2, EIF2AK3, SRSF11, NOTCH3, PAFAH1B2, SMARCB1, KMT2A, APPBP2, CYBRD1, SETD2, CARMIL2, ETV3, PPM1D, INO80, MAP3K1, PKD2, DENND6A, TRAF3, MAP4K5, PLEKHM3, HECTD1, TMEM131, COL4A2, HNF1A, KRTAP9-8, AXIN1, NIT1, TET2, HERC4, NPM1, LUC7L2, RBBP6, TBC1D10C, MOAP1, IVNS1ABP, BCORL1, MYBL1, ZMYM2, RXRB, RBM46, ELF1, SENP3, CHD2, RBM10, KANSL1, GAPVD1, ATF7IP, NF1, OCIAD2, PSIP1, ACVR2A, KRTAP19-2, PEX2, ZNF768, PADI2, CDC27, HS6ST1, ELF3, SPRED1, MEDAG, HDAC2, ARHGAP35, CCDC18, CD58, TNRC18, BIN2, NOTCH1, CDKN2C, WAC, C10orf88, INPPL1, IDH2, CTH, SMAD2, TBL1XR1, KHDC4, TSPYL2, TNRC6B, KBTBD4, PCDH7, RBMX, MAP3K4, CDKN1B, IRF2BP2, PRPF38B, CEBPA, FEZ2, RNF111, LDB1, FIP1L1, NAA15, CCNQ, B3GNT5, GGNBP2, NUP98, NFATC4, CTNND1, PRRC2C, ACIN1, ATRNL1, ATRX, NAA25, SUZ12, GUSB, ARID1A, UGT2A2, TMEM63A, FXR1, PABPC3, C2CD5, PRMT2IP, RSRC1, EP300, ATG5, BIRC6, NDUFC2, ELOA, PHF6, CERK, GPR174, SEC63, ADAMTS19, MAP2K4, NCOR2, CIC, DIP2C, DOP1A, RIMS2, CHD8, GSE1, UBE2T, CUL3, CEP290, UPF3B, CSNK2A1, ZNF608, PAN3, WBP1, BCL9, ING1, PPFIA4, ANKRD46, CNOT3, CSDE1, LARP7, NFE2, BCOR, RUNX1, WWP1, RAD21, KDM6A, ARID2, DNM1L, CLSPN, CXorf58, USP26, LEMD2, BMPR2, ATM, TOP2B, CCDC38, NRXN2, EML5, GNB4, COL8A2, FBXL17, SLC23A2, ZNF319, TNRC6A, TP53, GCC2, MORC4, FUBP1, VPS13A, PUS7, BTBD7, KDM5C, PLEKHA6, RASA1, TACR1, PRPF40A, APC, ZNF146, SMARCA4, DAAM1, BAP1, PTCH1, ZFHX3, SPAG11A, FOSL2, TRIP12, PTPRK, AOAH, BTG3, KIRREL1, NSD1, BRCC3, NF2, MBD1, CNTLN, ZNF222, LMBRD2, ZC3H13, AFDN, SENP6, COQ9, KCNT2
Column: mmc3.xlsx-Table_3-Unnamed_7
Caption: Supplementary tables

Genes (493): KIF1B, COL5A2, KLHL5, CUL3, NUTM2F, LAT2, TRIM48, GTPBP1, IGF2BP1, P2RY8, IQCF2, HCRTR2, SEMG2, ZNF844, FHL3, GOT2, GNG4, EZH2, GPR141, TENM4, CARM1, KCND3, XPOT, MDGA2, TUBB8, CTNNB1, NSFL1C, SCN3A, TOR1A, NRAS, ERBB3, HLA-DRA, TAF1L, MS4A8, ALDH1L2, ATG16L1, MYO3A, FLT3, IDH2, CFAP20, CACNG3, CD163, ALK, SHB, NRAP, PDE10A, DPYD, HLF, BORCS8-MEF2B, SLC9A9, CDC7, GABRA1, KCNMB2, MIB1, ITFG2, RGPD3, MICU3, IRF2, STK32B, WNT11, LRP12, TKTL2, TRIM23, PGM5, DHTKD1, SRC, ODF4, LRP2, MYC, ANO4, EYA4, GABRB1, HGF, PIK3CB, MED12, DYNC1LI2, CPXM2, KIF20B, RHBDL3, ZNF146, GALNT17, XPR1, BCLAF1, ZFR, HBEGF, REXO2, TXNL1, EBPL, SOCS2, GGTLC1, NDUFA9, PRPF8, ZNF878, ENOX2, KAT8, VPS50, CNPY1, ZNF136, AVL9, UVRAG, CEACAM3, HRAS, CADPS, IGSF1, RAB29, ABTB3, AR, GLRA2, PCMTD1, RSPO2, CSMD3, OSBPL6, COL9A1, BRSK1, PTPRF, MLLT11, MECOM, HDIP1, RSRC1, PRAMEF11, TLR9, TPST2, TUSC3, ASCC3, PSMC4, IL5RA, PDHA1, TJP2, MAX, TLL2, NICN1, HARS2, CAPRIN2, KIF5A, AKT1, SOS1, ETV1, LPA, SHPRH, SPATA17, JUN, PSMC3IP, MYOT, KLK2, KRT15, SPOP, RRAS2, EIF2S2, CLEC4M, CDH12, OR4M2, ZNF559, MYD88, PNOC, POLE, SIAH2, SIPA1L1, ARF4, CMAS, DPYS, LHCGR, ZNF528, SKAP2, MRS2, NRG3, SLBP, HHIP, PPP2R1A, NUFIP1, BMERB1, SOX17, PAN3, KLF4, MAP2K1, GEN1, MMP10, RASGRP3, FOXE3, GRXCR1, IDH1, ERBB2, ZNF799, STAT3, NBPF10, HK2, SLC35G3, TNRC6A, PANK3, SBNO1, RAF1, COL3A1, MFF, ZNF442, CIZ1, RIT1, KLK8, MTOR, PRRX1, IL21, SORCS1, DCLK1, KCNS2, KRTAP12-4, EEF1B2, MBOAT2, MCUR1, KCNJ5, NTN4, ATP9B, KRTAP4-11, H3C2, KIF25, TMEM11, PDYN, NBPF1, PTPRM, SPACA3, GTF2I, RPL39, GNA15, RHOA, EPHA6, TXNRD1, TES, KRAS, STXBP6, MRPL32, ZFHX4, SMOC2, PTER, GRID2, PRKCI, CDH10, AK8, ABCB1, ZNF488, GABRA3, MB21D2, SRP19, GNG3, ZNRF2, DAAM1, LUM, NENF, PLK2, TM2D3, CRISPLD1, OPRM1, ZKSCAN7, PLN, SOX6, LPAR1, EGFR, SMARCA2, CDH7, ERAS, INTS7, SAXO2, TBX18, RNF148, ENAH, CPLX3, PDE7B, AMPD1, GNA13, SAMSN1, NALCN, DKK2, CPS1, LY6D, PIK3CA, ADGRL2, ABI1, MCM7, COL14A1, SYNPO2L, LINGO2, CD5L, MAGI2, SMO, RAC1, ZFP2, SOCS5, GJB3, SAMD14, LNX2, PCCA, COMMD4, RIMS1, MEF2B, STXBP1, TLL1, FAT4, RPIA, TCF7, PPP2CB, PTPN11, MAPK8IP2, SETDB1, IHO1, FGFR2, TRIP13, ZNF91, DCX, ZNF263, KCNQ5, ACADS, STK16, SNTG1, RGS7, NDUFS5, IFITM1, ENOX1, SPPL3, SMAP1, LACTB, CHRD, ARHGEF33, GABRA5, DOK6, SF3B1, UBR5, PSMD6, DENND3, ZNF479, BCL2, JAKMIP2, CSNK1E, TMEM38A, SAP30, MFGE8, NSMCE1, KRTAP19-1, PPP1R9A, MARCO, POLR2C, GABRA2, ZBTB7A, HS3ST6, RIMS2, MAPK1, PIK3R5, BATF3, TRPC6, CPB1, CSMD1, FMNL3, PALM2AKAP2, MAP2K7, DICER1, GJC3, WDR17, GPM6A, RNF2, PTN, CEP128, PDHA2, METTL14, GK2, RBL2, POLR2A, GABRR2, FGFR3, ACBD3, PCBP1, TINAG, TBX15, FAM184A, BRWD3, TRA2B, THRA, FAM8A1, KRTAP4-5, STIL, KIRREL1, PSMA3, GPR107, CCND3, NNMT, MAPK8, LIN9, MFAP5, CAST, GRM5, COL22A1, BRAF, BNC2, GRIA2, CUL1, LHFPL1, PPP6C, ADGRL3, UBE2QL1, OR5I1, PPFIA2, MYO1D, KRTAP5-5, ATPSCKMT, COL11A1, MYF5, TOX, DTX1, TAF1, EXOC1, DCN, UBQLN2, ATRNL1, PGS1, SULT1C4, ZNF181, TUBA1B, RAP1B, AHCYL2, EPHA7, GPC6, PTPRU, GRID1, AQP2, MYH2, TECTB, MYCN, LSM11, SGCG, GABRG1, MRPL49, ZNF117, SEPTIN14, FNBP1L, MGAT5, POSTN, SEL1L, GNAS, EIF1AX, DCT, SCCPDH, RRAD, XYLT1, H2BC18, RASGRF2, NUBP2, KIF23, ERC2, LELP1, MGAT4C, NFE2L2, SDHA, STRIP2, TRIO, RBPJL, DLG2, SEC63, ITM2C, NCF1, TEKTL1, VANGL2, RBM39, EIF4ENIF1, U2AF1, CACNA1H, GRK3, PPT2, PTPRA, FBN2, LCE2D, CDC73, BZW2, FBXO22, HMCN1, USP25, PSPH, CHD4, IREB2, IKZF5, LZTR1, FGD6, ANAPC1, UGT8, HS3ST2, AICDA, POTEG, TCAF2, ZNF471, GRIA3, MLANA, NELL1, CEP135, GLRA3, SPATS2, HTRA3, CNTN6, VIM, PLCL1, SH3GLB2
Column: mmc3.xlsx-Table_3-Unnamed_8
Caption: Supplementary tables

Paper: PMC6008483 (part 1 of 2)
